Paper: PMC5943146
Source: Rummagene, which extracts columns of genes from supplementary tables. Genes are given as human symbols even where the study used another organism, and not in the table's order.

Column: aids-32-965-s001.docx-1-Antigen
Caption: Supplemental Digital Content
Genes (7): CNP SAMHD1 CD68 GFAP PCNA CD4 CD163
